Source: Rummagene, which extracts columns of genes from supplementary tables. Genes are given as human symbols even where the study used another organism, and not in the table's order.

Genes (39): VEGFA RAF1 FUT4 BCL2 TMPRSS2 HOXA9 MMP2 SP100 GREB1 ETV1 CCND1 FOXA1 VIM TIMP2 LMNA PTEN KLK3 NPM1 TIMP3 FLI1 MMP1 SLC45A3 TGFB1 FGFR1 MMP14 MATR3 SERPINB2 BRCA2 THBS1 NUMA1 MMP9 ESR2 DCN FGFR2 SPDEF SATB1 ERG EGFR AR
Column: 236.nxml--Gene
Caption: see Materials and Methods. Again we found a high level of similarity among individuals (**Table 2**)  Comparison of individual tissues to a pooled normal distributionARBCL2BRCA2CCND1DCNEGFRERGESR2ETV1FGFR1FGFR2FLI1FOXA1FUT4GREB1HOXA9KLK3LMNAMATR3MMP1MMP14MMP2MMP9NPM1NUMA1PADI4/6PTENRAF1SATB1SERPINB2SLC45A3SP100SPDEFTGFB1THBS1TIMP2TIMP3TMPRSS2VEGFAVIM

Paper: PMC4713128
